Paper: PMC11565648
Gene lists read by software from the paper's tables and supplementary files (Rummagene). Names were converted to human gene symbols, whatever the organism studied; row order is not kept.

Column: v1.xml-Table_1-Component
Genes (11): STAT6, JAK2, JAK3, JAK1, STAT3, STAT2, STAT5A, STAT1, TYK2, STAT5B, STAT4
